Paper: PMC11826371
Gene lists read by software from the paper's tables and supplementary files (Rummagene). Names were converted to human gene symbols, whatever the organism studied; row order is not kept.

Column: GCC-64-e70035-s001.docx-0-AKT1
Genes (25): AKT2 AKT3 ALK ARAF BRAF DDR2 EGFR GNAQ GNAS HRAS IDH1 IDH2 JAK2 KIT KRAS MAP2K1 MET MTOR NRAS PIK3CA POLE PTEN RAF1 ROS1 TP53

Column: GCC-64-e70035-s002.docx-0-ABL1
Genes (10): AKT3 ALK AR AXL BCL2 BRAF BRCA1 BRCA2 CDK4 CSF1R

Column: GCC-64-e70035-s002.docx-0-EGFR
Genes (10): EML4 ERBB2 ERG ESR1 ETS1 ETV1 ETV4 ETV5 EWSR1 FGFR1

Column: GCC-64-e70035-s002.docx-0-FGFR2
Genes (10): FGFR3 FGFR4 FLI1 FLT1 FLT3 JAK2 KDR KIF5B KIT MET

Column: GCC-64-e70035-s002.docx-0-MLL
Genes (10): MLLT3 MSH2 MYC NOTCH1 NOTCH2 NOTCH3 NRG1 NTRK1 NTRK2 NTRK3

Column: GCC-64-e70035-s002.docx-0-PAX3
Genes (10): PAX7 PDGFRA PDGFRB PIK3CA PPARG RAF1 RET ROS1 RPS6KB1 TMPRSS2
